Source: Rummagene, which extracts columns of genes from supplementary tables. Genes are given as human symbols even where the study used another organism, and not in the table's order.

Genes (857): MAX CLIP3 DUSP15 C1orf105 GPI TALDO1 HAGHL FMNL2 TSC22D3 THAP1 NFKBIE RPA4 JHY EIF1 HOXA1 RPL22 CRYZL1 HSD3B2 ERBB4 RBP7 RAB3C ARHGEF1 ATIC ACBD6 ROPN1B CLIC3 NPHP1 POLE GIMAP6 UTP23 WTAP TGM4 ETS1 BABAM1 USO1 RPL30 PRMT1 CTBP2 MECR PELO IL17C ABHD5 HMGB2 ATG16L1 IGF1R NOL7 CRBN TTC1 MVK SPAG8 PFKL PSG1 UCK1 GMPR2 IL38 KDM8 PLCD1 ZNF765 CCL26 SPMIP9 ZFC3H1 S100A7 NKIRAS2 PCYT1B FLOT2 CDKN3 IFT52 SDF4 GABPB2 PDILT SFN USP4 SPG21 FOXP3 FYN NNAT DOK6 AZI2 GGA3 GLYAT SNX1 USP39 H2BC21 DMD CRYGD BOD1 SIX5 HAUS7 FBXO7 TCF19 EFNA3 LSM3 CELF2 ZNF326 ALOX12 PMP2 LARP1 ZNF174 SCLT1 CAPSL CYTH4 HINT3 SCML1 RAB9A HIGD2A TEX29 AMN1 PSMA8 VPS37A UBL3 TYK2 STK33 IFITM3 GNG4 ASPH MS4A6E RASSF5 SENP8 SH2B1 ZNF581 WDFY1 TRPT1 RGS20 GMDS TAB1 SENP2 MARK1 HDAC9 COASY ARF4 WWP2 HNRNPK BCL2L12 GSTM4 SCGN SORD RUNX1T1 RAD54B SPRR1B BYSL CDC42BPA DDC CTNNAL1 SH3RF2 UBQLN1 CD40LG MANF PVALB ANKMY2 SP100 CBS YES1 REEP5 TRDMT1 EPM2AIP1 ERGIC1 RNF7 DPYSL5 GABPA LRRFIP1 GCC1 RCSD1 ABHD11 TXNL4A RSU1 NOP16 FANK1 GPC3 IFNA8 PSME2 FSAF1 RABEPK BCAT1 CSE1L ADI1 USP15 PTPN18 BLK SPAG6 DDX19B PHF11 RUVBL2 GSTM1 RANGRF EDA2R PTBP2 LRBA CCDC106 SPEF1 APIP AQP2 MAP3K14 HYPK STARD4 DEF6 IDH1 SPANXC ARL10 SMIM7 VAMP1 RABL2B CFAP299 NEK10 ARF6 MAPK13 GGA1 ATG4A PNMA8A NADK IFNA17 THOP1 MRPL52 DNAJC8 DPYSL3 RUFY4 POLR2I EMSY KLC2 MYL2 IFT88 HBG1 AFG1L PDE9A SELENOK MAP3K2 NUP62CL ALDH3A1 PIR BTN2A1 KLHDC4 PLAT ASZ1 PGM2 CSNK2A1 DTL MED28 SPI1 POMZP3 CASP3 OGN SELENBP1 BNIP3L ARL6IP4 TBX20 IFNA4 PLEKHA3 OSBPL11 CCDC28A PRADC1 RAP1GDS1 PCP4 DCAF11 COMMD3 IL13RA1 TIMM8A UBE2L6 MCM6 CENPB NAP1L2 CYP2A7 RIOK1 PHYHD1 ATP1B1 TXN2 AVPI1 GAGE1 DDX43 MS4A8 LCK GSK3B BPIFB1 GPATCH3 FTH1 TEX264 SELENOP BCKDK DHX8 RFC5 IL1RN PMAIP1 LAIR1 IDI2 MAGEA10 SMARCA5 NMRK1 NFYB LARP7 GAST CINP FRMD8 PGM1 ANPEP MAGOH MFF MKNK2 NUP133 FAF2 DNAJB14 SCGB3A2 RSRC2 PDZD9 MRAP PKIB SLC24A4 BCL11A MROH8 SLAMF1 H2AZ2 IFNA14 RAP2B DBNDD2 BTRC CENPQ MAP4K4 RFX5 PLD3 ARPC5 SRSF6 SKP1 VWF IL36A RGS8 RABEP2 RPL12 RAB24 GSDMB JAK3 HMGCS2 ZNF839 KLK1 GAD2 SQSTM1 MAGEA4 CSF1R TIMM10B COQ3 GAD1 SF3B3 FGF2 TPH1 SUB1 APRT CCDC89 FKBP1A AGPAT1 STARD7 PSMD4 DDIT4 NACA2 ARHGEF16 ING2 CHRAC1 WNT7B NRBP1 LGALS14 CSN3 EIF4H PTGR2 DNTT COG8 SKIL MCF2L SYNPR ASPHD1 FAM177A1 SPIC CAMKMT POU5F1 CBARP PPP2R5C MAGEB2 DYNC1H1 ISG20 DUSP29 FGF12 IFNA5 SH3BGR NSDHL GID8 TRUB1 APTX SOD2 NCALD NFIC DYNC1LI2 CRK MAGEB1 H2BC26 SARNP LHFPL4 DCLK1 CARD9 SAMD13 PHYH IL37 MYLK BID PSAT1 IL36B FUT9 ZNF410 IFNA2 RFESD DCTD FMR1 SPEG BCCIP ATG13 CMSS1 CDK6 ABCF2 LRRC3B NPM1 PSRC1 UBE2N RBM4B PGBD4 GGA2 VSNL1 RAB37 FBXO36 METTL9 MCM2 CLP1 GP9 CBFA2T2 UBE2D3 ABL2 NUDCD1 MUSK COQ9 TRIM15 PTEN CKAP2 NCF1 FGF18 PCOLCE ARMC6 UBE2V1 PAFAH1B1 TCEAL5 ZNF365 MED4 C4BPB NAA11 ELF5 SNRNP27 NCOA4 TPI1 CCDC90B ETNPPL NECAB1 SSH3 GPS1 RORB TAGLN2 TYMS EXOC5 UBA3 NDUFB1 TGIF2LX ACBD7 TREX1 OMG HGF MYL5 CSNK1G3 SNRPA1 MVB12A KDM4D MORN2 CXCR6 CACUL1 SPAG16 PLEKHJ1 VWC2 MRPL43 PARP16 TPD52L2 POLR3C GSTA1 WWC2 CYB5R4 SF3B2 ALDOB NUDT9 RTF2 HSF1 IFNW1 RASSF3 CA7 DYNLRB1 ELAC2 RCAN1 CAPNS1 FASTKD2 RBM8A FSTL4 AHSA1 HMGB1 BPIFA2 DDX54 ETHE1 PIGL PDE6D PRSS23 IL10RB C5orf15 FAM151A IL32 DLX1 DPP3 IFNA6 IL5 IFNA16 DGCR6 NFKBID PSIP1 STX11 LSM6 LIG3 RCHY1 TTN UCK2 ATP6V1G1 TPM3 DGCR8 IL22 PPP2R1B CABP4 ATXN3 ZNF483 SPANXN4 DPYSL4 BMF LETM2 CHAF1B PPP1R14A ASCC2 PSMD10 PPP1R17 CMBL LCP1 KCNIP2 QPRT MIS12 ZNF8 PABPC5 MAPK6 SPTLC3 TAF8 KANSL2 COPZ1 IL33R AMD1 CUTC S100A9 DMRTB1 PURG TCP11L2 WDR45B PSPH ZNF471 HIKESHI CDC14B TNK2 DPM1 DUSP12 CMKLR2 VASH1 COG3 APOL2 CYGB CCDC190 MSL3 JAK1 DYNC2LI1 SIN3A SELPLG SSPN B3GAT3 TNS1 IFNAR2 TBCB KDM2A ASF1B ZSCAN2 CYFIP2 RPS6KB2 MED1 LARP4 LTK CENPM GMFB RALA NECAP2 MOB4 CIMAP1D C16orf78 ZBED1 ABCA6 FANCL ZC3H3 POLR2J2 ELOVL5 APOBEC3A CIAPIN1 BRAT1 ALKBH1 HPRT1 IFNA13 TTYH2 PTPRO NNT PDZK1 PAXX EFEMP1 FNTB UBE2O CNPY3 FAM219A ECE1 THG1L ZSCAN21 ASS1 CLEC2D DAO SPATA7 TMSB4Y EVI5L MAPK14 PANK1 NHERF4 ZAP70 EIF3G CCT6B EIF2B1 MRPS18B MAP2K3 EEF2KMT DDX39A TNFSF15 STX3 CCDC97 CDC123 UNC119 MBIP RWDD4 ARK2N CROT VEGFA OR1A2 MESD TRDN BCL2L14 ROCK1 RPAIN NANP CXXC4 CRKL CHTOP FAH SUMO2 PLSCR1 VPS26A KLC3 SERPINA3 RPL31 ENPP7 CLEC12A MLN LUC7L2 MEOX1 PIK3R3 LMAN1 MTMR2 TMEM208 AMDHD2 VCX3A IFNGR2 LDLRAD4 TMEM43 RNF138 CTDSPL CCDC40 AKR1B10 EYA2 GSTO1 SLC23A2 RRM1 RPS6KA6 SIX1 HLA-DQA1 WARS1 EME1 DCUN1D2 FAM13A SLC39A4 ZNF79 MLX CISD2 ZNF333 DDX21 SH3TC1 CEP57 BMAL1 SRP19 ZCCHC17 SNURF NCF2 PDCD4 THEMIS2 COMMD10 RAP1A SLC66A3 RAB33A VAMP4 MRPL28 IFNA21 RAB11FIP2 TGFBR2 RAB3IL1 PSME1 BMERB1 CYBC1 RING1 HSD3B1 AQP8 PSMC4 RSL1D1 PITPNB CPNE2 GPN2 EPDR1 GTF2F1 HCK TNFSF18 NBPF1 SPHK2 SNX5 PTMS TCF21 SPC24 DTNBP1 DGCR6L CPLX3 CCT7 PPP3R2 GCA FHIT CRABP2 SAMHD1 CT45A3 CYP2B6 ARIH2 LARP1B VAPB ISG15 SGK2 MTMR8 RTL8A HAAO LDLRAD3 GABRA6 AMBP MAN2C1 SULT1A3 CHKA ATF1 SPDL1 BTBD10 POLR3F YKT6 PRTFDC1 GIMAP5 PITPNA PHF21B IL17A ZHX1 BMP8A AGO4 RBP1 PIK3C2A IMPDH2 CENATAC ITM2C RBM39 KIAA0930 RBP5 TAF9B FAM131B CSTB RHBDL2 TBC1D22A GSN MINDY2 KLF3 TUBGCP3 LSM12 ODC1 BACC1 SAP18 SLC22A7 KLK2 TSPYL6 MOK TRPV2 MRPS27 PIGG HK1 CNDP2 PNPT1 ARMC1 UBE2S PHF20L1 SERPINB3 TNFSF11 PARVG CCL3L3 GYG2 ACTRT1 NUDT12 EXOSC3 S100A7A MTMR14 STRAP MSTN MAPKAPK2 HBG2 CDC42EP4 LCN1 ZRANB2 HDHD3 ETS2 PRKAR2B TSGA10 TAGAP NDUFAF7 STK4 GBE1 OCEL1 RAB3IP NAT2 AGO1 OSBPL1A TBC1D21 NFU1 CDCA3 BZW2 MPP3 TMCO5A HINT1 DAPP1 RUSC1 MAGEA3 ANXA5 CCT8
Column: Data_Sheet_2.XLSX-positive_proteins-GeneName
Caption: Click here for additional data file

Genes (877): TNFSF11 DGCR8 APIP TCEAL5 PAFAH1B1 HAGHL BPIFA2 PSMC4 CSTB NUP62CL ATG4A MAX CLIC3 MAPK14 AKR1B10 MAGEB2 RGS8 PSMA8 BMF TRPT1 SYNPR PTGR2 GIMAP5 PITPNA RPA4 YKT6 PDCD4 NPM1 POLR2J2 DAPP1 NOL7 DCTD PFKL TMCO5A PMAIP1 LDLRAD4 SLC24A4 CCT6B HOXA1 POLR2I RPL30 UTP23 DPP3 STX11 CD40LG DDX43 RPS6KA6 PURG RPAIN MAPK13 TBCB MIOS EYA2 SCGN KIAA0930 SPIC SPEF1 SPMIP9 PMP2 STRAP MSL3 DHX8 PLD3 TGFBR2 MSTN HIGD2A CISD2 ARHGEF1 ISG15 STARD7 UBE2D3 CRKL FAH DDC RAB3IP ZNF333 VEGFA ZHX1 CMBL SUB1 TBX20 IFNA4 PVALB FYN RAB33A STK33 CCT8 GMDS GAGE1 DDX39A BID VCX3A CBARP EMSY ZBED1 GSK3B FOXP3 DNAJB14 ATXN3 PRSS23 NADK SERF1A PHYHD1 CBLIF SH2B1 RSU1 AAGAB MCM6 EFNA3 COMMD3 SPAG8 HLA-DQA1 SF3B3 NNAT PHF20L1 EXOC5 AMDHD2 IL17C REEP5 ZNF410 RBM33 IFNGR2 CBFA2T2 TMSB4Y TMEM43 RIOK1 MTMR14 CENPX IDH1 ROPN1B MAP4K4 PIGG PARVG VAPB KLK2 LIG3 KCNIP2 NOP16 SPAG6 ATP1B1 NFIC CSF1R PDZD9 LCN1 STX3 CCDC89 DPYSL3 NIM1K ARIH2 HSF1 ETNPPL NAA11 SLC23A2 NFKBID SPI1 CASP3 RBP5 AMN1 DPM1 CTBP2 KDM8 NEK10 MED28 KLF3 WARS1 ITM2C RAB3C PAXX SLC66A3 NHERF4 NSDHL SH3TC1 GGA1 MTMR8 SNRPA1 MAPKAPK2 AVPI1 HGF ATIC PIR B3GAT3 CSNK2A1 PLEKHA3 CCDC106 PPP1R14A GMFB PARP16 UCK1 ASPH GSTM4 ZSCAN21 SELENOK TRDN MFF ETHE1 KANSL2 ACVRL1 CPNE2 C1orf105 PNMA8A RPL22 TSPYL6 KLC3 TCF19 ATF1 PRMT1 COG8 GSTM1 PGM1 CENATAC TPI1 IFT88 UNC119 ODC1 TBC1D22A PELO CCDC40 IFNA16 ALKBH1 NECAB1 CUTC IL17A PSPH CLP1 UBE2V1 GSN ZCCHC17 PNPT1 DYNC2LI1 CIAPIN1 COMMD10 HMGB1 APOBEC3A TAGAP MOK UBE2S CELF2 RAB11FIP2 CYFIP2 PTPRO ENPP7 CSN3 CIMAP1D SMIM7 BTRC SLAMF1 CHTOP EDA2R PSMD10 CYB5R4 DUSP29 FGF2 SLC22A7 NCALD SELENOP CLEC2D PSRC1 AGPAT1 PHYH WTAP DCAF11 OR1A2 TTN PCP4 CTDSPL RNF7 CINP RHOXF2 RANGRF PDE9A CDC42EP4 BTBD10 RPL12 PGBD4 EVI5L RBM4B GABPB1 SERPINB3 RCHY1 SSPN RABEP2 DCUN1D2 IFNA13 RBP1 DMD BMERB1 THAP1 PCYT1B DDX21 LSM6 PTEN HMGCS2 THOP1 SNRNP27 UBA3 BCL11A CFAP299 DTNBP1 RRM1 GPATCH3 FAM131B CARD9 SUMO2 C16orf78 USP39 TEX29 MS4A8 RFESD SIX1 SAP18 FLOT2 CABP4 MVB12A LRBA NRBP1 ACTRT1 ARMC6 AFG1L GPC3 HPRT1 ZNF581 FSAF1 HBG2 NLGN1 ARL10 ELOVL5 COQ3 PIGL LDLRAD3 EXOSC3 RWDD4 MED1 PABPC5 EEF2KMT EIF1 PPP1R17 GAD2 PSG1 NBPF1 H2BC26 THRB CENPQ SPEG RAP2B CDC14B CA7 MKNK2 CTNNAL1 IFNW1 RTL8A MAGEB1 ACBD7 ALDOB TYK2 RAP1GDS1 MECR ECE1 ASCC2 RCSD1 DBNDD2 IFITM3 SMARCA5 FAM177A1 SARNP FAF2 ESRRB RCAN1 CYTH4 JHY JAK1 GLYAT NPHP1 MAP3K2 DGCR6L PRTFDC1 TSPY2 CRABP2 IL38 PSME1 BOD1 ZNF326 LSM3 PSAT1 SAMHD1 MAGEA3 AMBP GP9 HAAO VPS37A ARF6 EIF3G GCA TIMM8A LSM12 OSBPL1A TALDO1 USP4 DYNC1LI2 RUNX1T1 RAB3IL1 SPATA7 ZFC3H1 MRAP CNDP2 CAPNS1 PHF11 MEOX1 GAD1 WNT7B MUSK LETM2 FMNL2 RFX5 UCK2 SPRR1B HMGB2 TSGA10 GEMIN2 MVK MBIP SKP1 KDM4D IL1RN ZNF471 AGO1 PTBP2 SEPTIN7 SENP2 SPTLC3 TCP11L2 NACA2 FMR1 MAN2C1 ABL2 MANF TBC1D21 GBE1 JAK3 BMAL1 ARPC5 LCP1 CAPSL NUDT9 BPIFB1 AMD1 GMPR2 LMAN1 POMZP3 SRP19 COASY MARK1 SIX5 LARP1B HDHD3 RBP7 CROT ASF1B MCM2 VMA21 ZNF765 SNX32 PRKAR2B GABPA DAO BYSL SKIL GNG4 SCML1 ETS2 HINT1 IFNAR2 CHRAC1 FBXO36 TAGLN2 SH3BGR PRADC1 IL37 ZNF365 NCF1 ABCA6 BZW2 COQ9 AZI2 USP15 TYMS OSBPL11 CMSS1 NKIRAS2 RASSF3 BCCIP TRIM15 PITPNB ASZ1 PIK3R3 ATG16L1 APTX SULT1A3 SFN PLAT GPS1 LUC7L2 CDKN3 CLIP3 NFU1 RBM39 MIS12 BACC1 MRPL28 RUSC1 DTL GSTO1 DPYSL4 SAMD13 FAM13A SCLT1 CCDC28A S100A7A GTF2F1 PPP3R2 RAB24 COPZ1 ISG20 MESD ARL6IP4 NCF2 ADI1 IL33R MAP3K14 CRBN S100A9 DUSP15 OMG ZNF79 SNX1 FBXO7 CCDC97 ABHD11 LARP4 CXXC4 EPM2AIP1 ALDH3A1 SPANXC SSH3 AGO4 MLN TPM3 TXN2 CRYGD H2AZ2 CYGB FGF18 CYP2B6 DMRTC1B C4BPB TXNL4A PLCD1 PSIP1 WDFY1 HDAC9 ATG13 ARHGEF16 HBG1 KLHDC4 IGF1R ZRANB2 UBQLN1 HSD3B1 FTH1 MINDY2 ANPEP CAMKMT TRUB1 SP100 POLR3F NAT2 DUSP12 STARD4 NNT IL36B ATP6V1G1 IL10RB DLX1 ZNF483 LARP7 FGF12 RGS20 PCOLCE HIKESHI MCF2L SPG21 NFYB TAF8 MYL5 HINT3 DYNLRB1 IL32 BABAM1 TNS1 CENPB GYG2 LARP1 SPDL1 PDE6D MRPL43 MORN2 FAM133B IFNA14 FANCL NECAP2 BCL2L12 GAST VAMP1 FANK1 ZAP70 THG1L VWF NDUFAF7 SDF4 IFNA2 CHAF1B AQP8 SF3B2 LCK STK4 MPP3 CENPM GPI DOK6 FSBP MTMR2 SQSTM1 METTL9 IFNA21 CYBC1 IFNA8 PGM2 TNFSF15 WWP2 RFC5 TNK2 TGIF2LX DCLK1 PDILT VSNL1 SNX5 CHKA SEPTIN4 CKAP2 VAMP4 MYL2 MRPL52 MAPK6 UBA2 MGAT4D ROCK1 DNTT SENP8 PTMS CCL26 CDCA3 CCDC90B COG3 ANKMY2 LAIR1 IL5 IFT52 NDUFB1 IFNA6 ARF4 PPP2R1B ALOX12 GSDMB YES1 ANXA5 ARMC1 ZC3H3 RAP1A AQP2 KLC2 PKIB NUDCD1 CBS PSMD4 ZSCAN2 SPC24 PSME2 FASTKD2 IL36A FNTB RABL2B GGA3 CLEC12A RABEPK NUP133 TMEM208 UBL3 ASPHD1 GCC1 GABRA6 SPAG16 DDIT4 ZNF839 ABHD5 DGCR6 POLE SPHK2 SELENBP1 RTF2 CNPY3 MAGEA4 PANK1 PLEKHJ1 PHF21B SIN3A PIK3C2A VASH1 CRYZL1 STK26 NANP WWC2 CEP57 DDX19B BCL2L14 RALA TSC22D3 EFEMP1 CATIP PIERCE2 TRPV2 OCEL1 BLK MOB4 HNRNPK KLK1 DNAJC8 S100A7 BCAT1 ZNF174 MAGEA10 FRMD8 SORD APOL2 RHBDL2 TPH1 OGN EPDR1 LRRC3B PTPN18 NUDT12 CCT7 FHIT MED4 HAUS7 GPN2 TCF21 UBE2L6 RPS6KB2 TAB1 BRAT1 SRSF6 ELF5 FSTL4 TAF9B ATRIP SCGB3A2 THEMIS2 CHMP3 RSRC2 RUFY4 CMKLR2 BTN2A1 IMPDH2 CACUL1 DYNC1H1 C5orf15 POU5F1 AHSA1 MLX PDZK1 TNFSF18 IL22 TUBGCP3 APRT DMRTB1 BCKDK TGM4 LHFPL4 RPL31 UBE2O ABCF2 ASS1 DDX54 RSL1D1 EIF4H ETS1 UBE2N H2BC21 LTK ENDOV CSNK1G3 IDI2 ARK2N USO1 ZBTB8A FAM219A MRPS27 IL13RA1 QPRT MAP2K3 SELPLG KDM2A CDC42BPA ERGIC1 CXCR6 DPYSL5 DEF6 ERBB4 RING1 ELAC2 SLC39A4 BMP8A CDC123 EIF2B1 POLR3C CSE1L WDR45B LGALS14 TTC1 CPLX3 MYLK TTYH2 LSMEM1 MRPS18B CENPS PLSCR1 SGK2 MROH8 TPD52L2 SPANXN4 RAB9A CDK6 SNURF GID8 GSTA1 RUVBL2 FAM151A ING2 CCDC190 SH3RF2 CRK FUT9 VPS26A TRDMT1 HCK BNIP3L IFNA5 NFKBIE EME1 SERF2 PPP2R5C NAP1L2 GGA2 SERPINA3 RORB HSD3B2 RAB37 RNF138 MAGOH HK1 MS4A6E LRRFIP1 NMRK1 GIMAP6 CYP2A7 IFNA17 FKBP1A TEX264
Column: Data_Sheet_2.XLSX-positive_proteins-ENSG
Caption: Click here for additional data file

Genes (29): NFYB SPIC HOXA1 TBX20 HMGB1 GABPA FOXP3 ELF5 RFX5 DMRTB1 SPI1 PURG SERPINA3 ETS2 POU5F1 HMGB2 HSF1 DLX1 MEOX1 ZHX1 RORB CENPB NFIC SIX1 RPA4 SIX5 ETS1 SP100 TGIF2LX
Column: Data_Sheet_2.XLSX-DNA_binding-GeneName
Caption: Click here for additional data file

Genes (32): HOXA1 RORB RFX5 SP100 NFIC FOXP3 SPI1 THRB GABPA SPIC TBX20 TGIF2LX HSF1 ETS2 ZHX1 NFYB RHOXF2 MEOX1 RPA4 HMGB1 ELF5 CENPB ETS1 HMGB2 SERPINA3 PURG ESRRB DMRTB1 DLX1 POU5F1 SIX5 SIX1
Column: Data_Sheet_2.XLSX-DNA_binding-ENSG
Caption: Click here for additional data file

Genes (152): FAH PPP2R1B ARF6 PRTFDC1 HBG1 TAGLN2 GSTA1 DPP3 S100A9 ARHGEF16 RSRC2 SKP1 CBS UBE2V1 GPI COG3 SARNP GSTM1 RBM39 DDX19B PPP3R2 MAPK14 RASSF3 ANXA5 S100A7 RWDD4 DDX39A H2BC26 TYMS TPM3 ZFC3H1 PVALB WARS1 FMNL2 IDH1 VSNL1 IMPDH2 PSME2 MCM2 PIK3C2A RABEP2 HINT1 EXOSC3 GMFB POLR3F ISG15 LCK KLC2 FYN CRYGD RPL22 PITPNA EIF1 SP100 RNF7 HCK H2BC21 HPRT1 VAPB SORD LARP1 SUB1 CENPB RAB9A GSTO1 PFKL PTMS AHSA1 MED4 DYNC1H1 RBP1 USP15 FAF2 GPN2 GPS1 RBP5 NCALD ATP6V1G1 EXOC5 FANCL CMBL ANPEP SAP18 GMDS S100A7A GBE1 HSD3B1 PGM2 TMSB4Y IGK MYL2 ROCK1 RUVBL2 ALDH3A1 MAX YES1 MAP4K4 NRBP1 LRRFIP1 ABHD5 GSTM4 TMEM43 LSM12 UBQLN1 SMARCA5 EIF4H DNAJC8 PTEN SELENBP1 CNDP2 GABPB2 TUBGCP3 DPM1 RFX5 SSH3 PITPNB RSU1 HMGB2 PRKAR2B SNX5 SQSTM1 LSM3 ALDOB CRK SNRPA1 CCT8 FTH1 UCK2 UBA3 LRBA ARPC5 HINT3 HMGB1 COMMD10 TAF8 FKBP1A BLK TRUB1 ABL2 RNF138 SCLT1 ARF4 CHTOP APRT GTF2F1 CHRAC1 LCP1 RAB37 EIF3G PMP2 HBG2 DYNLRB1
Column: Data_Sheet_2.XLSX-Removal_of_initiator_methionine-GeneName
Caption: Click here for additional data file

Genes (155): SELENBP1 RBM39 VSNL1 PVALB FYN HBG2 HCK RABEP2 H2BC26 UBE2V1 PTEN S100A7 FTH1 EXOC5 RWDD4 APRT CRYGD PITPNB KLC2 SUB1 GMFB RAB37 SNRPA1 POLR3F RSU1 FAH TAGLN2 HINT3 ALDH3A1 TUBGCP3 TPM3 MED4 UCK2 EIF1 ROCK1 PITPNA RBP1 PMP2 DPP3 RNF138 GSTM1 TYMS FANCL RBM33 UBA3 DDX19B USP15 LARP1 CNDP2 GPS1 S100A9 ATP6V1G1 PGM2 RBP5 EIF4H MAP4K4 DDX39A GBE1 MAX DNAJC8 TRUB1 SEPTIN7 HINT1 ALDOB RSRC2 GSTM4 GSTO1 GSTA1 PRTFDC1 DYNC1H1 EIF3G ABHD5 GPI PRKAR2B RFX5 LRBA SKP1 SMARCA5 UBQLN1 RAB9A TMSB4Y H2BC21 RASSF3 SAP18 RUVBL2 IMPDH2 LSM3 CHMP3 NRBP1 PPP2R1B FAF2 AHSA1 SCLT1 WARS1 CRK CCT8 ARF4 GPN2 PTMS ANPEP ZFC3H1 BLK GTF2F1 COMMD10 PSME2 ARPC5 ATRIP MAPK14 ISG15 CHRAC1 SP100 CBS DYNLRB1 CHTOP COG3 HMGB2 CMBL HPRT1 DPM1 VAPB GMDS LCK MCM2 IDH1 FKBP1A TMEM43 ABL2 LSM12 EXOSC3 LCP1 SARNP TAF8 SQSTM1 MYL2 RNF7 FMNL2 YES1 CENPB PFKL PIK3C2A PPP3R2 LRRFIP1 ANXA5 GABPB1 ARF6 SSH3 S100A7A RPL22 HBG1 ARHGEF16 SNX5 NCALD HMGB1 SORD HSD3B1
Column: Data_Sheet_2.XLSX-Removal_of_initiator_methionine-ENSG
Caption: Click here for additional data file

Genes (201): SPC24 FAF2 SPDL1 TBX20 ZSCAN21 ZNF174 CCDC40 RSRC2 KLHDC4 H2AZ2 CENPB POLR2J2 ZFC3H1 TCF21 MSL3 EMSY CAPSL PURG RING1 SNRNP27 H2BC21 RABEP2 HMGB2 BMAL1 DNTT ING2 OCEL1 FOXP3 SIX1 NECAB1 PIR RFC5 KANSL2 ETS2 RNF7 CCDC97 DCAF11 MED4 SIX5 CBFA2T2 WTAP SUB1 NFYB SPI1 PPP1R14A MCM2 PARP16 GPATCH3 PHYHD1 ZNF839 TRIM15 FAM219A BMF PELO DLX1 NFIC RWDD4 HDAC9 ZRANB2 LSM6 FAM177A1 ZNF333 POLR2I RUNX1T1 CEP57 BCCIP SCLT1 SNRPA1 DMRTB1 SENP2 MLX SCML1 DGCR6 SARNP PDCD4 NOL7 SF3B2 POLR3F PHF21B SPAG8 ZHX1 KDM4D CCDC106 NRBP1 HOXA1 ZC3H3 TCEAL5 LARP4 CPLX3 MAX TPD52L2 RFX5 TAF8 DDX21 MAGEB1 PHF20L1 PGBD4 ZNF410 FSAF1 CCDC89 DDX54 LSM3 ARL6IP4 AZI2 C16orf78 UTP23 MVB12A RSU1 RSL1D1 AGO4 AVPI1 LARP1 EIF3G ATP6V1G1 CCDC190 SMARCA5 TRDMT1 TGIF2LX TAF9B ATXN3 CENATAC VCX3A ISG20 ZSCAN2 SPATA7 SPANXN4 SAP18 CHRAC1 CIMAP1D UBA3 MFF MIS12 RTF2 ATG16L1 BCL11A RCSD1 BTBD10 CKAP2 ZNF79 ATF1 C1orf105 HSF1 ZNF581 LARP7 ZNF765 CACUL1 HMGB1 TSGA10 RUFY4 CCDC28A ZNF326 SIN3A PPP1R17 MED1 RNF138 CMSS1 JHY RIOK1 KDM2A LIG3 EVI5L TCF19 PHF11 GABPA THAP1 MBIP PTMS PKIB POU5F1 PNMA8A GTF2F1 MCM6 CENPQ ZNF483 ANKMY2 NAP1L2 HNRNPK CRYGD USP39 SRSF6 AGO1 ELF5 NPM1 ZCCHC17 DGCR6L DHX8 CFAP299 PSRC1 BMERB1 LRRFIP1 DGCR8 MAGEB2 SP100 KLF3 MEOX1 SQSTM1 LARP1B RORB LUC7L2 ZNF471 PDZD9
Column: Data_Sheet_2.XLSX-Nucleus-GeneName
Caption: Click here for additional data file

Genes (209): ING2 UTP23 ARL6IP4 PHF11 CAPSL SPDL1 KLF3 H2BC21 MAGEB1 MCM6 RUNX1T1 RTF2 TRDMT1 MSL3 MAGEB2 LSM6 SPANXC PURG HOXA1 KDM2A TCEAL5 CBFA2T2 FAM219A HMGB2 CKAP2 CRYGD ATG16L1 ZNF174 TCF21 SNRPA1 ZHX1 HMGB1 ATP6V1G1 FAM133B CCDC89 LARP4 C1orf105 MLX PARP16 TBX20 MAX CPLX3 WTAP LARP1B RHOXF2 PHYHD1 SCLT1 RWDD4 DLX1 SP100 RUFY4 MEOX1 RSU1 ZSCAN2 ZRANB2 SIN3A PDCD4 EMSY SIX5 SMARCA5 NFIC AZI2 RFC5 LIG3 RORB BCL11A CCDC28A MED4 SARNP LARP1 FAF2 AGO1 POLR3F USP39 PIR TRIM15 NPM1 EIF3G SIX1 KLHDC4 AVPI1 ZNF79 NAP1L2 OCEL1 ZSCAN21 AGO4 CCDC97 FAM177A1 SNRNP27 HNRNPK KDM4D SRSF6 ETS2 ZNF581 PSRC1 JHY EVI5L DGCR6L CMSS1 LRRFIP1 NOL7 ATXN3 ZC3H3 ZNF333 RSL1D1 ZNF839 MED1 UBA3 PHF21B CENPB DDX54 GEMIN2 BMF ESRRB ZFC3H1 HDAC9 SCML1 ZNF410 MBIP NECAB1 TGIF2LX ATF1 UBA2 PKIB CCDC190 ZNF471 CIMAP1D CFAP299 GTF2F1 TAF8 C16orf78 PELO CENATAC GABPA RABEP2 CEP57 PTMS POLR2I ELF5 NRBP1 SPATA7 RING1 TPD52L2 PGBD4 BTBD10 NFYB ANKMY2 ZNF765 TCF19 RIOK1 DNTT LARP7 TSGA10 BMERB1 LUC7L2 RBM33 MIS12 RNF7 SPI1 HSF1 MFF PPP1R14A SUB1 MCM2 PDZD9 GPATCH3 DGCR6 ZBTB8A SPC24 THAP1 BMAL1 THRB SPAG8 FOXP3 DDX21 SQSTM1 CHRAC1 DCAF11 DHX8 RNF138 ZNF483 RFX5 LSM3 BCCIP DMRTB1 POU5F1 DGCR8 FSAF1 RSRC2 PHF20L1 H2AZ2 CCDC40 ISG20 SAP18 ZNF326 RCSD1 TAF9B CACUL1 SENP2 KANSL2 VCX3A SPANXN4 CENPQ ZCCHC17 SF3B2 PPP1R17 PNMA8A CCDC106 MVB12A
Column: Data_Sheet_2.XLSX-Nucleus-ENSG
Caption: Click here for additional data file

Genes (425): TXNL4A NOL7 IL10RB RIOK1 GSK3B STK26 PLEKHA3 LUC7L2 BMAL1 SH2B1 AKR1B10 ABCF2 NUP133 FTH1 RWDD4 RPAIN RPL30 PHYHD1 DTL SNRNP27 TRUB1 RAB3IP DGCR8 WARS1 RTF2 OGN WWP2 TAF9B MKNK2 ARL6IP4 MRPS27 TSC22D3 MAP2K3 PIGG AQP2 ZHX1 ETS2 RCAN1 TRPT1 DYNC1H1 USP4 FAM177A1 PSRC1 SDF4 JAK3 UCK2 CBFA2T2 SELENOP BNIP3L SLC23A2 GPS1 LARP7 VAMP4 UBQLN1 EXOC5 MCM6 GSDMB PIR MAN2C1 ARK2N TTC1 MOK SPEG TNS1 TPD52L2 PABPC5 TSGA10 SENP2 ARMC6 H2BC26 BRAT1 CHAF1B ASPH KLHDC4 CRK BYSL RAB11FIP2 PGM2 MLX SARNP LIG3 CARD9 STRAP ZNF326 HOXA1 SF3B3 MARK1 DDX43 SCLT1 TNK2 TTN PIK3C2A SQSTM1 MSL3 RSRC2 PRKAR2B CTDSPL RSU1 GGA3 LARP1 PELO DUSP12 MAP3K2 FSAF1 CDC123 ZSCAN21 TUBGCP3 SRSF6 DPYSL4 CINP NPM1 CIMAP1D VPS26A PTMS MAPK14 RUVBL2 VAPB CHTOP NUDCD1 RPL12 SF3B2 PFKL ZC3H3 EPM2AIP1 CDK6 CYTH4 DDX39A PGM1 WWC2 RPS6KB2 ARHGEF1 TGM4 SUMO2 TPM3 PCYT1B CDC42EP4 DDX21 PTGR2 ASCC2 ASPHD1 NECAP2 FNTB ZCCHC17 USP15 PTBP2 PDCD4 ZNF174 FMNL2 CSNK1G3 UBE2O FYN LRRFIP1 COQ9 ATG4A RBM39 ANXA5 CYB5R4 CKAP2 SPAG6 DTNBP1 BCCIP IGF1R HPRT1 POLR3C RING1 ZAP70 METTL9 UBE2V1 DPM1 PTEN SELPLG MAPK13 WTAP LCK UNC119 CRKL APOL2 MFF AGO1 CTBP2 COG8 LCP1 SCML1 SKP1 PSMD10 FMR1 STK33 CSE1L SGK2 DYNC1LI2 RAB3IL1 PTPN18 MTMR14 CYFIP2 CSF1R MAGEB2 USO1 LAIR1 DNTT CASP3 AZI2 IL36B COASY PDE9A MAP4K4 TCF19 PSIP1 RPS6KA6 SKIL SPHK2 POLE MCM2 JAK1 DMD RNF7 APRT CSNK2A1 BCL11A MAGEA4 YES1 RUNX1T1 TRPV2 C1orf105 GCC1 ELAC2 RCHY1 YKT6 TGFBR2 VSNL1 CYBC1 PPP1R14A MAPK6 GSN PLSCR1 BACC1 SERPINB3 FAM219A ETS1 ALDOB TYMS SIN3A TEX264 CENPB DHX8 IDH1 PSMD4 POLR2I DNAJC8 VPS37A GAD1 LSM12 FAM13A CBS CDCA3 UBE2S DDX19B GAGE1 TPI1 KLC2 HSF1 DCLK1 RSL1D1 DEF6 CEP57 NFIC GPI LSM3 AMD1 TAF8 EIF1 SNX1 PPP2R1B KANSL2 GABRA6 DPP3 ZRANB2 CSTB AHSA1 SP100 SNRPA1 SUB1 ASS1 TALDO1 SLC22A7 RFX5 TRDN DPYSL3 GTF2F1 ECE1 SAP18 SORD BID CCT8 LRBA CYGB NADK PLCD1 C5orf15 DDX54 SERPINA3 MAX MBIP COPZ1 CCDC90B ANPEP BZW2 MAGEA10 HNRNPK IGK AGO4 SPDL1 SSH3 BCKDK MVB12A RRM1 IFNGR2 ASF1B TBC1D22A KDM2A FRMD8 CBARP SAMHD1 PSME2 CTNNAL1 NCF1 MPP3 ELOVL5 S100A7A THOP1 RPL22 CMSS1 ARIH2 GGA1 ZBED1 RUSC1 ATG16L1 USP39 CIAPIN1 ARMC1 STK4 ATIC PITPNA MCF2L EIF2B1 OSBPL1A MED4 GMFB KLC3 RNF138 RBM4B APTX MRPS18B MINDY2 SMARCA5 RASSF3 NUDT9 CCDC97 NOP16 RCSD1 MED1 PNPT1 ARHGEF16 COG3 NACA2 KDM4D ITM2C EME1 CENPQ MTMR2 NRBP1 MAPKAPK2 TYK2 PAXX IMPDH2 CHRAC1 EIF4H POU5F1 TCEAL5 NCF2 RAB9A PPP1R17 UBA3 TTYH2 LARP4 GIMAP5 KCNIP2 HK1 GMDS PITPNB EIF3G GAD2 TBCB KIAA0930 ATF1 FKBP1A HAUS7 HMGB1 ABL2 PANK1 EMSY ROCK1 TAB1 FLOT2 MAP3K14 ZFC3H1 BCL2L12 BCL2L14 CDC42BPA KLF3 AGPAT1 RPL31 MYLK HCK COQ3 HMGB2 UCK1 PSMC4 H2BC21 OSBPL11 TAGLN2 LARP1B BABAM1 DPYSL5 SPC24 HDAC9
Column: Data_Sheet_2.XLSX-Phosphorylation-GeneName
Caption: Click here for additional data file

Paper: PMC5561390 (part 1 of 2)
